Source: Rummagene, which extracts columns of genes from supplementary tables. Genes are given as human symbols even where the study used another organism, and not in the table's order.

Genes (20): AMBN AMPD1 DMP1 EPYC IBSP IFITM5 MAGEC2 MMP7 MYBPC1 MYH1 MYH2 MYH7 MYL2 NRAP PANX3 PLA2G2A SOST SSX1 TNNC2 XIRP2
Column: 41598_2022_11371_MOESM1_ESM.docx-2-mRNA
Caption: lncRNAs as ceRNAs. The flowchart of the whole procedure is shown in supplementary Fig. **1**  Supplementary Figure 1

Paper: PMC9130241
